Paper: PMC6700160
Gene lists read by software from the paper's tables and supplementary files (Rummagene). Names were converted to human gene symbols, whatever the organism studied; row order is not kept.

Column: 41598_2019_48493_MOESM3_ESM.xlsx-Sheet1-Unnamed_3
Caption: Supplementary Dataset 2
Genes (102): ABHD10, ADAM23, ANAPC13, ANO9, BCS1L, C2orf15, C5orf24, CBLL1, CCDC90B, CCNC, CHST2, CLP1, CORO7, CPAP, CTSH, CYCS, DDX28, DHX16, DNAJB2, F2RL1, FAM217B, FARSA, FMO4, GDI2, GGPS1, GIMAP4, GRPEL2, HDIP1, HLA-G, HMGCS1, HSPH1, IRF2, IRGM, JCHAIN, KBTBD4, KBTBD8, KLHL11, KLHL21, MAPKAPK3, MITD1, MPRIP, MRPL17, MRPL44, MRPL46, MTF2, MYADM, NACC1, NAPRT, NBPF11, NCOR1, NEFL, PAF1, PBXIP1, PCNX1, PDIK1L, PFKFB4, PIGF, PLEKHF2, PRR7, PSMD12, RANBP6, RBL2, RBM23, RBM33, RBM39, RBM43, RBM5, RETREG3, RGL2, RNF145, RO60, RPS19BP1, SCYL3, SH3YL1, SMG8, SRSF3, SRSF5, STAMBP, STAMBPL1, TC2N, TDRKH, THRAP3, TMEM119, TMEM167A, TMEM79, TMPPE, TNRC6B, TRA2A, TRIAP1, TYW2, UBA3, UBASH3A, UTP23, UTP6, ZBTB3, ZNF281, ZNF408, ZNF473, ZNF511, ZNF583, ZNF689, ZNF805

Column: 41598_2019_48493_MOESM3_ESM.xlsx-Sheet1-Unnamed_4
Caption: Supplementary Dataset 2
Genes (99): ABHD10, ADAM23, ANAPC13, ANO9, BCS1L, C5orf24, CBLL1, CCDC90B, CCNC, CHST2, CLP1, CORO7, CPAP, CTSH, CYCS, DDX28, DHX16, DNAJB2, F2RL1, FAM217B, FARSA, FMO4, GDI2, GGPS1, GIMAP4, GRPEL2, HDIP1, HLA-G, HMGCS1, HSPH1, IRF2, IRGM, JCHAIN, KBTBD4, KBTBD8, KLHL11, KLHL21, MAPKAPK3, MITD1, MPRIP, MRPL17, MRPL44, MRPL46, MTF2, MYADM, NACC1, NAPRT, NCOR1, PAF1, PBXIP1, PCNX1, PDIK1L, PFKFB4, PIGF, PLEKHF2, PRR7, PSMD12, RANBP6, RBL2, RBM23, RBM33, RBM39, RBM43, RBM5, RETREG3, RGL2, RNF145, RO60, RPS19BP1, SCYL3, SH3YL1, SMG8, SRSF3, SRSF5, STAMBP, STAMBPL1, TC2N, TDRKH, THRAP3, TMEM119, TMEM167A, TMEM79, TMPPE, TNRC6B, TRA2A, TRIAP1, TYW2, UBA3, UBASH3A, UTP23, UTP6, ZBTB3, ZNF281, ZNF408, ZNF473, ZNF511, ZNF583, ZNF689, ZNF805

Column: 41598_2019_48493_MOESM4_ESM.xlsx-Sheet1-SUPPLEMENTARY_TABLE_2_DIFFERENTIALLY_EXPRESSED_GENES_AND_CORRESPONDING_GENE_INFORMATION
Caption: Supplementary Dataset 3
Genes (147): ABCG2, ABHD10, ABHD13, ADAM23, AFF1, ANAPC13, ANO9, ARRDC3, BCL10, BCS1L, C2orf15, C5orf24, CBLL1, CCDC90B, CCNC, CDHR2, CHST2, CLP1, CNOT6L, CORO7, CPAP, CSTF2T, CTSH, CYCS, CYP20A1, DDX28, DDX5, DHX16, DNAJB2, DUSP12, EXOC8, F2RL1, FAM217B, FARSA, FMO4, G3BP1, GDI2, GGPS1, GIMAP4, GMFB, GPR15, GPR183, GRK5, GRPEL2, GSPT2, HDIP1, HLA-G, HMGCS1, HSPH1, IFIT2, INTS6L, IRAG2, IRF2, IRGM, ISM1, JCHAIN, KBTBD4, KBTBD8, KLHL11, KLHL21, KRABD4, MACIR, MAPKAPK3, MARCHF7, MCOLN3, MDFIC, MGAT5, MITD1, MKRN1, MPRIP, MRPL17, MRPL44, MRPL46, MTF2, MYADM, NACC1, NAPRT, NBPF11, NCOR1, NEFL, NTPCR, ORC5, PAF1, PBXIP1, PCNX1, PDIK1L, PFKFB4, PIGF, PLEKHF2, PPP4R3A, PRR7, PSMD12, PTGER2, QNG1, RANBP6, RASGEF1B, RBL2, RBM23, RBM33, RBM39, RBM43, RBM5, RETREG3, RGL2, RNF145, RO60, RPS19BP1, RPUSD2, SCYL3, SEC31A, SERTAD2, SH3YL1, SLFN12L, SMG8, SOX4, SRSF3, SRSF5, STAMBP, STAMBPL1, TC2N, TDRKH, THOC3, THRAP3, TMEM119, TMEM167A, TMEM79, TMPPE, TNRC6B, TRA2A, TRIAP1, TRIM41, TYW2, UBA3, UBASH3A, UTP23, UTP6, YOD1, ZBTB3, ZBTB33, ZBTB6, ZNF281, ZNF408, ZNF473, ZNF511, ZNF583, ZNF689, ZNF805

Column: 41598_2019_48493_MOESM4_ESM.xlsx-Sheet1-Unnamed_2
Caption: Supplementary Dataset 3
Genes (144): ABCG2, ABHD10, ABHD13, ADAM23, AFF1, ANAPC13, ANO9, ARRDC3, BCL10, BCS1L, C5orf24, CBLL1, CCDC90B, CCNC, CDHR2, CHST2, CLP1, CNOT6L, CORO7, CPAP, CSTF2T, CTSH, CYCS, CYP20A1, DDX28, DDX5, DHX16, DNAJB2, DUSP12, EXOC8, F2RL1, FAM217B, FARSA, FMO4, G3BP1, GDI2, GGPS1, GIMAP4, GMFB, GPR15, GPR183, GRK5, GRPEL2, GSPT2, HDIP1, HLA-G, HMGCS1, HSPH1, IFIT2, INTS6L, IRAG2, IRF2, IRGM, ISM1, JCHAIN, KBTBD4, KBTBD8, KLHL11, KLHL21, KRABD4, MACIR, MAPKAPK3, MARCHF7, MCOLN3, MDFIC, MGAT5, MITD1, MKRN1, MPRIP, MRPL17, MRPL44, MRPL46, MTF2, MYADM, NACC1, NAPRT, NCOR1, NTPCR, ORC5, PAF1, PBXIP1, PCNX1, PDIK1L, PFKFB4, PIGF, PLEKHF2, PPP4R3A, PRR7, PSMD12, PTGER2, QNG1, RANBP6, RASGEF1B, RBL2, RBM23, RBM33, RBM39, RBM43, RBM5, RETREG3, RGL2, RNF145, RO60, RPS19BP1, RPUSD2, SCYL3, SEC31A, SERTAD2, SH3YL1, SLFN12L, SMG8, SOX4, SRSF3, SRSF5, STAMBP, STAMBPL1, TC2N, TDRKH, THOC3, THRAP3, TMEM119, TMEM167A, TMEM79, TMPPE, TNRC6B, TRA2A, TRIAP1, TRIM41, TYW2, UBA3, UBASH3A, UTP23, UTP6, YOD1, ZBTB3, ZBTB33, ZBTB6, ZNF281, ZNF408, ZNF473, ZNF511, ZNF583, ZNF689, ZNF805
